Paper: PMC11004278
Source: Rummagene, which extracts columns of genes from supplementary tables. Genes are given as human symbols even where the study used another organism, and not in the table's order.

Column: Table3.xlsx-Supplementary_Table_3-RCTD_Top_10_genes_per_cell_type_by_logFC_and_expression_threshold
Genes (15): B2M, BANK1, BTG1, CD37, CD74, CD79A, HLA-DPA1, HLA-DPB1, HLA-DRA, MS4A1, RPL10, RPLP1, TNFRSF13B, TNFRSF13C, VPREB3

Column: Table3.xlsx-Supplementary_Table_3-Unnamed_1
Genes (28): ACKR1, B2M, CCL14, CLDN5, CLEC14A, ECSCR, EEF1A1, FAM110D, ID1, IFI27, IFITM3, IGFBP4, ITLN1, MGP, MMRN1, PECAM1, RAMP2, RNASE1, RPL10, RPL13, RPL41, RPS12, SELE, SPARCL1, STC1, TPT1, VIM, VWF

Column: Table3.xlsx-Supplementary_Table_3-Unnamed_2
Genes (20): APOD, C1R, CFD, CXCL14, DCN, FBLN1, FTH1, GSN, HP, IGFBP6, IGFBP7, LUM, MFAP5, MGP, MYOC, PI16, PLA2G2A, RPL10, SCARA5, VIM

Column: Table3.xlsx-Supplementary_Table_3-Unnamed_3
Genes (24): AIF1, B2M, C1QC, CD14, CD74, F13A1, FCER1G, FCN1, FTH1, FTL, HLA-DPA1, HLA-DRA, HLA-DRB1, IL1B, IL1RN, LYZ, MT-CO1, OLR1, S100A12, S100A8, S100A9, SERPINA1, TMSB4X, TYROBP

Column: Table3.xlsx-Supplementary_Table_3-Unnamed_4
Genes (23): ADCYAP1, AREG, B2M, CALB2, CPA3, CTSG, EEF1A1, FTH1, GATA2, HDC, HPGD, HPGDS, MS4A2, RHEX, RPL10, RPL34, RPL41, SLC18A2, SRGN, TPSAB1, TPSB2, TPSD1, TPT1

Column: Table3.xlsx-Supplementary_Table_3-Unnamed_5
Genes (29): B2M, BTG1, CCL4, CCL5, CD2, CD247, CD3E, CD52, CD69, CD8A, CD8B, CXCR4, EEF1A1, GNLY, GZMA, GZMB, IL32, KLRB1, KLRD1, MT-CO1, NKG7, PRF1, PTPRC, RPL10, RPL13, RPL41, RPLP1, RPS12, TPT1

Column: Table3.xlsx-Supplementary_Table_3-Unnamed_6
Genes (25): ACTA2, AEBP1, ASPN, BGN, CALD1, CCN2, COL8A1, EEF1A1, FN1, IGFBP7, INHBA, KRT18, KRT8, LTBP2, MGP, MYL9, RPL10, RPLP1, S100A6, SERPINE1, SUGCT, TAGLN, TNFRSF11B, TPM2, VIM

Column: Table3.xlsx-Supplementary_Table_3-Unnamed_7
Genes (24): ACTA2, ACTB, ACTG2, C11orf96, CALD1, CCL21, CNN1, CSRP2, DSTN, EEF1A1, IGFBP7, MYL9, PLN, PTP4A3, RERGL, RGS5, RPL10, RPLP1, SORBS2, STEAP4, TAGLN, TPM1, TPM2, VIM

Column: Table3.xlsx-Supplementary_Table_3-Unnamed_8
Genes (27): ACTA2, ACTC1, DLX5, DLX6, EEF1A1, FRZB, IGFBP2, IGFBP7, MECOM, MGP, MYL9, OGN, PDE5A, RAMP1, RGS7BP, RPL10, RPLP1, S100A4, S100A6, SAMD11, SOD3, SOST, SUCNR1, TAGLN, THSD4, TPM2, VIM
